Paper: PMC5006166 (part 1 of 26)
Source: Rummagene, which extracts columns of genes from supplementary tables. Genes are given as human symbols even where the study used another organism, and not in the table's order.

Column: srep32404-s2.csv--gene_1
Caption: Supplementary Information
Genes (1801): AADAC, ABCA12, ABCA13, ABCA7, ABCB5, ABCC1, ABCC6, ABCG2, ABHD16A, ABHD17C, ABI3BP, ABLIM1, ABO, ABRAXAS2, ABTB2, ACAD11, ACAN, ACBD6, ACKR1, ACO1, ACOT9, ACSF3, ACSM1, ACSS1, ACTN4, ADA2, ADAD1, ADAM10, ADAM22, ADAM23, ADAM28, ADAM32, ADAMTS12, ADAMTS16, ADAMTS17, ADAMTS6, ADAMTS9, ADAMTSL1, ADCY10, ADCY3, ADCY8, ADD2, ADGRD1, ADGRF5, ADGRL2, ADGRL3, ADPRS, ADRA1A, ADRA1D, AEBP1, AFAP1, AGBL1, AGBL3, AGPAT1, AGTR1, AGTR2, AHCYL2, AHRR, AIFM2, AIG1, AJAP1, AKAP1, AKAP12, AKAP13, AKAP6, AKNAD1, AKR1C3, ALCAM, ALDH18A1, ALDH1A2, ALDH1L1, ALDH2, ALDH9A1, ALG6, ALG8, ALK, ALMS1, ALOX15, ALPK1, ALPL, ALX4, ANGPT1, ANGPTL4, ANK1, ANK2, ANKRD11, ANKRD12, ANKRD22, ANKRD26, ANKRD44, ANKRD6, ANXA11, ANXA4, ANXA5, ANXA9, AOX1, AP1S3, APBB1IP, APCDD1, APLP2, APOBEC3H, APOBEC4, APOC1, APOLD1, ARAP2, ARB2A, ARG1, ARHGAP10, ARHGAP20, ARHGAP24, ARHGAP26, ARHGAP42, ARHGEF10, ARID1B, ARID3A, ARK2C, ARL15, ARMC9, ARPC5, ASCC2, ASPA, ASPH, ASXL3, ATCAY, ATF6, ATF7, ATG5, ATL1, ATM, ATOH7, ATP10A, ATP11A, ATP13A4, ATP2B4, ATP2C2, ATP6V0A4, ATP6V1B1, ATP8A1, ATP8A2, ATP8B1, ATP9A, ATRNL1, ATXN2L, AUP1, AVEN, AVL9, AXIN1, BABAM1, BABAM2, BACH1, BACH2, BAIAP2, BAIAP2L1, BANK1, BAZ1B, BAZ2B, BBS5, BBS9, BCAP29, BCAR1, BCAS1, BCAS3, BCHE, BCL11A, BCL11B, BCL2, BCR, BDNF, BEAN1, BEND5, BEND7, BFSP2, BICD1, BID, BIN1, BIN2, BLK, BLTP1, BMAL2, BMP5, BMPER, BMPR1A, BNC2, BORCS7, BORCS8, BPIFA1, BPIFA3, BPIFC, BRAP, BRD2, BRINP2, BSN, BTN2A1, BTN3A2, BTNL2, C12orf56, C12orf75, C14orf132, C14orf39, C1QTNF7, C1orf159, C1orf174, C2, C22orf31, C2CD2, C6orf15, C6orf47, C8B, C8orf34, CA10, CAB39L, CABS1, CACNA1A, CACNA1C, CACNA1E, CACNA1I, CACNA2D1, CACNA2D2, CACNA2D3, CACNA2D4, CACNB1, CACNB2, CADPS, CADPS2, CALCR, CALHM4, CAMK2D, CAMK4, CAMSAP1, CANX, CAPN14, CAPN2, CAPN7, CAPSL, CAPZB, CARD9, CARMIL1, CASP8, CASP8AP2, CASQ2, CAST, CATSPERB, CBX7, CCDC102A, CCDC148, CCDC3, CCDC33, CCDC38, CCDC62, CCDC63, CCDC68, CCDC69, CCDC81, CCDC91, CCHCR1, CCM2, CCND3, CCNY, CCR2, CD160, CD163, CD200, CD247, CD276, CD44, CD53, CD55, CD6, CD80, CDC37, CDC42, CDC42SE1, CDCA7L, CDH12, CDH13, CDH2, CDH26, CDH4, CDH5, CDH8, CDH9, CDK10, CDK12, CDK14, CDK5RAP1, CDK5RAP2, CDK8, CDKAL1, CDKN1B, CDKN2A, CDKN2B, CDSN, CEACAM20, CELA1, CELF2, CEMIP, CEMIP2, CENPP, CEP112, CEP152, CEP89, CEP95, CERS6, CES1, CES5A, CETP, CFAP47, CFB, CFDP1, CFH, CFHR3, CFTR, CHD6, CHEK2, CHN1, CHN2, CHRM2, CHRM3, CHRNA1, CHRNA3, CHRNG, CHST15, CHST3, CILK1, CILP2, CISD1, CKM, CLCN6, CLDN10, CLEC4M, CLPTM1L, CLTCL1, CLU, CLVS1, CLYBL, CMIP, CMTM8, CNDP1, CNDP2, CNNM2, CNPY3, CNTN5, CNTN6, CNTNAP5, COA8, COG3, COG5, COL11A1, COL11A2, COL12A1, COL13A1, COL18A1, COL1A2, COL22A1, COL25A1, COL2A1, COL4A1, COL4A2, COL4A3, COL4A4, COL5A1, COLEC12, COMMD1, COMMD10, COTL1, COX7B2, CPAMD8, CPB1, CPEB4, CPLX2, CPNE7, CPNE9, CPQ, CPS1, CPVL, CR1, CRB1, CREB3L2, CREB5, CREBL2, CRISPLD1, CRMP1, CRNKL1, CRP, CRTC3, CRX, CRYAA, CSF1R, CSGALNACT1, CSMD1, CSMD2, CSMD3, CSNK2A1, CSNK2A2, CSRNP3, CSRP1, CST2, CSTA, CTDSPL, CTIF, CTNNA2, CTNND2, CUL9, CUX1, CWH43, CXADR, CYB5A, CYP27C1, CYP2C8, CYP4F8, CYP7B1, CYRIB, CYTH1, DAB1, DAB2, DAGLA, DAP, DAPK1, DARS1, DBN1, DBNDD1, DBNL, DCAKD, DCBLD1, DCC, DCDC1, DCHS2, DCLK1, DCLK3, DCP1B, DCST1, DCSTAMP, DCUN1D5, DEF8, DEFB125, DENND1A, DENND1B, DENND2A, DENND4A, DEPDC5, DERA, DGKH, DHX16, DIDO1, DIO1, DIP2C, DLC1, DLG2, DLGAP1, DMPK, DNAH11, DNAH3, DNAH8, DNAH9, DNAJC16, DNAJC6, DNASE2B, DNER, DNM3, DNMT3B, DNTTIP1, DOCK5, DOCK8, DOK6, DOT1L, DPF3, DPH2, DPP10, DPP8, DPY30, DPYD, DRAM1, DRD2, DRGX, DROSHA, DSCAM, DSCAML1, DTHD1, DTWD2, DTX4, DUS4L, DUSP14, DUSP16, DUXA, DYSF, DZANK1, EBF3, ECI2, EED, EFCAB11, EFCAB14, EFCAB6, EFEMP1, EFHC2, EHMT1, EIF3A, ELF1, ELL, ELMO1, ELP1, EMC8, EMILIN2, EML2, EML6, ENAH, ENPEP, ENPP3, EPHX1, EPO, EPSTI1, ERBB3, ERBB4, ERCC4, ERG, ERGIC1, ERP44, ESPL1, ESR1, ETFB, ETS1, EVA1C, EXOC1, EXOC4, EXOSC2, EXT1, F13A1, F2, FA2H, FADS1, FAM110B, FAM124B, FAM13A, FAM149A, FAM184B, FAM217A, FAM234A, FAM3C, FAM78B, FANCA, FARP1, FAS, FAT1, FAT3, FBLIM1, FBLN1, FBLN2, FBN2, FBXL17, FBXL20, FBXL22, FBXL7, FBXO11, FBXO21, FBXO38, FBXO42, FCER1A, FDFT1, FECH, FEN1, FER, FERRY3, FGD6, FGF12, FGF13, FGF14, FGF7, FGGY, FHIT, FHOD3, FKBP6, FKTN, FLACC1, FLOT1, FLT1, FMN1, FMN2, FMNL2, FN1, FNBP1L, FNDC3B, FNDC8, FOLR1, FOS, FOXE1, FOXK1, FOXO3, FRA10AC1, FREM1, FREM2, FRMD3, FRMD6, FRMD7, FRY, FSTL4, FUBP3, FUT7, FXYD1, GABBR1, GABBR2, GABRB1, GADL1, GAL, GALNT13, GALNT14, GALNT17, GALNT18, GALNTL5, GALP, GAREM1, GARIN2, GATA3, GATAD2A, GBE1, GDF5, GET1, GFAP, GFOD1, GFRA1, GFRA3, GGT1, GIGYF1, GJB2, GLI2, GLIPR2, GLIS2, GLIS3, GLT1D1, GLT8D2, GMDS, GNA12, GNA14, GNAO1, GNAS, GNG4, GNG7, GOLGA1, GOLM1, GP1BA, GPALPP1, GPLD1, GPM6A, GPR158, GPR160, GPR176, GPR183, GPR37, GPR65, GPR88, GRAMD1B, GRB10, GREB1, GREM2, GRID2, GRIK2, GRIN2A, GRIN2B, GRIN3A, GRIP1, GRK4, GRK5, GRK6, GRM1, GRM5, GRM7, GRM8, GSAP, GSDMA, GSDMB, GSG1, GSTA4, GSTM1, GTF2H1, GTF2H4, GUCY1A2, HAO1, HAPLN1, HBB, HBG1, HBZ, HDAC4, HDAC5, HDAC7, HDAC9, HECW1, HEPHL1, HFE, HHLA2, HIF1AN, HIP1, HIVEP3, HK2, HLA-C, HLA-DPA1, HLA-DQB1, HLA-DRA, HLA-DRB1, HLTF, HMCN2, HNF1A, HPR, HPSE, HROB, HS3ST3A1, HSD17B12, HSPA1L, HSPB8, HSPE1-MOB4, HTR1E, HTT, HYCC1, HYDIN, HYKK, IBSP, ICAM1, ICAM3, ICAM5, IDUA, IFIT1B, IFNGR1, IFNL3, IFNLR1, IFRD1, IGF2R, IGLL1, IGSF21, IKZF3, IL10, IL12B, IL13, IL17F, IL17RA, IL17RC, IL17RD, IL17REL, IL18, IL18R1, IL21R, IL23R, IL2RA, IL33, IL33R, IL36B, IL38, IL6R, IL7R, ILDR1, ILF2, ILF3, IMPG2, INO80, INPP4B, INSIG2, INTS11, INTS13, IP6K3, IPCEF1, IPMK, IPO11, IPO8, IQGAP2, IRAG1, IRAK4, IREB2, IRF4, ITFG1, ITGA1, ITGA4, ITGA9, ITGAM, ITGAX, ITIH5, ITPA, ITPKB, ITPR3, ITPRID1, ITPRID2, ITSN1, IZUMO1, JAML, JARID2, JAZF1, JMJD4, JPH3, KANK1, KAZN, KBTBD12, KCNAB2, KCNB1, KCNB2, KCND3, KCNG2, KCNH8, KCNIP1, KCNIP4, KCNJ6, KCNK10, KCNK12, KCNK5, KCNMA1, KCNMB3, KCNN3, KCNQ4, KCNQ5, KCNT2, KDM1A, KDM3A, KIAA0319L, KIAA1217, KIAA1549L, KIAA1958, KIF16B, KIF1B, KIF20B, KIF26B, KIFC3, KIRREL1, KIRREL3, KLF12, KLHL22, KLHL32, KLHL33, KMT5C, KRT1, KRT33A, KRT73, KSR2, KYNU, L3MBTL4, LACTB2, LAMA3, LAMB1, LARGE2, LARP6, LARS2, LBX1, LCOR, LDLRAD4, LEF1, LEKR1, LGALS13, LGMN, LHFPL2, LHFPL3, LHX6, LILRB4, LIN28A, LIN7C, LINGO2, LIPC, LLGL1, LMTK1, LNX2, LOXHD1, LOXL1, LPIN2, LPP, LRIG1, LRP1B, LRP2, LRP4, LRRC18, LRRC2, LRRC31, LRRC34, LRRC7, LRRIQ4, LRRK2, LRRTM4, LSM11, LSM4, LSP1, LSS, LST1, LTA, LTA4H, LTBP1, LTBP2, LTF, LUC7L, LUZP1, LY6D, LY6G6F, LY6K, LYN, LZTS2, MACF1, MAD1L1, MAGI1, MAK, MAML1, MAML2, MAMLD1, MAOA, MAP2K5, MAP3K13, MAP3K19, MAP3K7, MAP3K8, MAPK10, MAPK4, MAPKAP1, MAPT, MARK3, MARK4, MATN2, MBP, MBTPS2, MC1R, MCC, MCF2L, MCHR2, MCM3AP, MCPH1, MCTP2, MDGA2, ME2, MEAF6, MECOM, MED24, MED27, MEF2C, MEF2D, MEGF11, MEOX2, METTL24, MEX3C, MFHAS1, MGAT5B, MGST2, MGST3, MIA2, MIA3, MICAL2, MIIP, MINDY4, MIS18BP1, MITF, MKKS, MKX, MLF1, MLLT3, MLX, MME, MMP17, MMP2, MMP25, MMS22L, MOB3B, MOB4, MOGAT1, MORC1, MPRIP, MRAS, MRPL37, MRPL4, MRPL43, MRPL48, MS4A6A, MSH2, MSH3, MSH5, MSRA, MSRB3, MST1, MTCL1, MTDH, MTG1, MTHFS, MTMR3, MTURN, MTX1, MUC21, MVB12A, MVB12B, MVK, MX2, MXI1, MXRA7, MYB, MYEF2, MYH14, MYH6, MYH7B, MYH9, MYL2, MYLK, MYLK4, MYO16, MYO19, MYO1D, MYO5A, MYO5B, MYPN, MYT1, NAA60, NACA2, NACC2, NAP1L4, NAT8, NAV3, NCAM2, NCOA6, NCOA7, NCOR2, NCR3, NDC80, NDFIP1, NDP, NDST1, NDST4, NDUFB9, NDUFS4, NEDD4, NEDD4L, NEDD9, NEGR1, NELFE, NELL1, NETO1, NF1, NFATC2, NFIC, NFKB1, NFKBIL1, NFRKB, NGF, NIBAN1, NID1, NIN, NKAIN2, NKAIN3, NKX2-3, NKX2-6, NLGN1, NLGN4X, NLRC4, NLRC5, NLRP1, NLRP11, NLRP13, NMT1, NOL4, NOS1, NPAS2, NPLOC4, NPRL3, NPSR1, NRG1, NRG4, NRIP1, NRP2, NRXN2, NSF, NTM, NTMT1, NTN1, NTNG1, NTNG2, NTRK2, NTRK3, NUDCD1, NUFIP1, NUGGC, NUP205, NUP210, NUP35, NUP58, NUP62, NWD2, NXPE1, NXPE4, NXPH1, OARD1, OAS3, OLA1, OLFML2B, ONECUT3, OPRM1, OPTN, OR10J1, OR12D3, OR2L13, OR51B2, OR51B5, OR51B6, OR51E2, OR51I1, OR52I2, OR8A1, OR9Q1, OSBP2, OSBPL10, OSBPL2, OSBPL3, OSBPL8, OSGIN1, OSMR, OSTM1, OTOG, OTOGL, P2RY12, PAAF1, PACRG, PAG1, PALM2AKAP2, PANX1, PAPSS1, PARD3, PARD3B, PARK7, PARP1, PARVA, PATJ, PAX8, PBX1, PBX2, PC, PCCA, PCDH9, PCIF1, PCM1, PCMTD1, PCNP, PCSK2, PCSK5, PCSK6, PDE10A, PDE1A, PDE1C, PDE3A, PDE4B, PDE4D, PDE7A, PDE7B, PDGFD, PDGFRL, PDILT, PDSS1, PDXDC1, PDZRN3, PDZRN4, PEBP4, PEX14, PEX5L, PGBD1, PGLYRP3, PGR, PHACTR1, PHACTR3, PHEX, PHF2, PHRF1, PIAS2, PIEZO2, PIGN, PIGU, PIK3CB, PIK3CG, PIK3IP1, PITPNC1, PITRM1, PIWIL4, PKD2L1, PKNOX2, PLA2G4A, PLA2G4C, PLA2G6, PLB1, PLCB1, PLCE1, PLCG2, PLCL1, PLCXD3, PLEKHD1, PLEKHG1, PLEKHM3, PLK3, PLOD1, PLPP3, PLS1, PLS3, PLXDC2, PLXNA2, PLXNA4, PMEPA1, PNKD, PNO1, PNPLA5, PNPLA6, POC1B, PODN, POLQ, POLR1D, POLR1H, POLR3C, POP4, POPDC1, POU2F3, POU5F1, PPA2, PPAN, PPARA, PPARD, PPARGC1A, PPHLN1, PPIL2, PPM1H, PPP1R18, PPT1, PRAMEF12, PRB2, PRDM10, PRDM11, PRDM14, PRDM15, PRDM16, PREX1, PREX2, PRICKLE2, PRIM2, PRKAG2, PRKAR2B, PRKCA, PRKCB, PRL, PRMT1, PRMT7, PRMT8, PRNP, PROM1, PRR5, PRR5L, PRRC2A, PRUNE1, PSCA, PSMB4, PSMD3, PSORS1C1, PTCH2, PTCHD1, PTGER3, PTGES, PTGIR, PTK7, PTPA, PTPN11, PTPN14, PTPRC, PTPRD, PTPRE, PTPRG, PTPRJ, PTPRR, PTPRS, PUM1, PUS10, PXDNL, PXMP4, PYGL, QSER1, QTGAL, RAB14, RAB20, RAB3C, RAB4B, RAB5A, RAB6B, RABGAP1L, RAD51B, RAI14, RALY, RANBP1, RANBP3L, RARB, RARRES1, RASAL2, RASGRF1, RASGRF2, RASGRP3, RASL10B, RASSF5, RAVER1, RBFOX2, RBL2, RBM11, RBM26, RBMS3, RBP1, RBP4, RCAN2, RCL1, RCVRN, RDH5, RECQL, RELA, RELN, REPS2, RFT1, RFTN1, RFX3, RGS12, RGS14, RGS5, RGS6, RHD, RHPN2, RIIAD1, RIMS1, RING1, RIPK4, RMDN2, RNF144B, RNF181, RNF182, RNF220, RNF39, RNF43, RNF5, RNF7, RNLS, ROBO2, ROPN1, ROR1, RORA, RORB, RPA3, RPE65, RPRD2, RPS11, RPS6KA2, RPS6KA5, RPTOR, RRM1, RSPH1, RSPH14, RSPH4A, RSRP1, RSU1, RTEL1, RTP3, RUNDC3B, RUNX1, RUNX1T1, RUNX2, RWDD1, RXFP2, S1PR2, SAMD12, SAMD14, SAMD4A, SAMD9L, SAMM50, SAR1A, SASH1, SATB1, SATB2, SBF1, SCAPER, SCD5, SCFD2, SCG3, SCGB1D2, SCHIP1, SCML4, SCN1A, SCN2B, SCN3A, SCN8A, SCUBE1, SDC2, SDK2, SEC13, SEC14L5, SEC16B, SEC23A, SECTM1, SEL1L3, SELENOW, SEMA3A, SEMA3C, SEMA3E, SEMA6B, SENP6, SERGEF, SERPINA1, SERPINB5, SETBP1, SEZ6L2, SF3B1, SFTA2, SFTPD, SGCZ, SGSH, SGSM1, SH2B3, SH3GL2, SH3RF1, SH3TC1, SHISA6, SHISAL1, SHKBP1, SHQ1, SIAH3, SIM1, SIRPA, SIRT4, SIX6, SKAP1, SKIL, SLC10A7, SLC12A9, SLC14A1, SLC14A2, SLC15A1, SLC17A3, SLC17A8, SLC1A2, SLC22A1, SLC22A12, SLC22A2, SLC22A3, SLC24A2, SLC24A5, SLC25A37, SLC25A43, SLC26A3, SLC26A9, SLC28A1, SLC29A3, SLC2A13, SLC30A6, SLC30A8, SLC35F1, SLC35F3, SLC35F4, SLC36A4, SLC38A7, SLC39A11, SLC39A8, SLC45A2, SLC47A1, SLC4A4, SLC4A5, SLC5A11, SLC5A12, SLC67A1, SLC6A20, SLC6A5, SLC7A8, SLC7A9, SLC8A1, SLC8A3, SLC9A1, SLC9A8, SLCO1B1, SLF2, SLIT2, SLIT3, SLX4, SMAD3, SMC6, SMOC1, SMOC2, SMTN, SMU1, SNAP47, SNCA, SND1, SNRNP48, SNRPC, SNRPD3, SNTA1, SNTB1, SNTG1, SNX13, SNX29, SNX9, SOAT1, SORBS1, SORBS2, SORCS1, SORCS2, SORCS3, SOX17, SOX5, SOX6, SP1, SPATA31E1, SPATA6L, SPATS2L, SPHKAP, SPINK8, SPIRE1, SPOCK3, SPON1, SPRED3, SPSB1, SPSB4, SPTA1, SPTBN4, SPTBN5, SRBD1, SRCIN1, SRGAP1, SRPK1, SRRM4, ST18, ST6GALNAC3, ST8SIA6, STARD13, STARD3NL, STAT3, STIM1, STK10, STK11, STK24, STK26, STK3, STK32A, STK32B, STK32C, STK36, STK38L, STK40, STMN2, STPG2, STRN4, SUGCT, SULT1B1, SULT2B1, SUMF2, SURF4, SUSD4, SUV39H2, SV2B, SV2C, SVEP1, SVIL, SYCE3, SYCP1, SYNDIG1, SYNE1, SYNJ2BP, SYNPO, SYT1, SYT14, SYT17, SYT9, TACC1, TACC2, TACC3, TAF15, TAF1B, TAF3, TAF4, TAF5L, TAFA1, TAFA2, TAFA5, TANC1, TBC1D21, TBC1D22A, TBC1D2B, TBC1D31, TBC1D9, TBCA, TBCEL, TBCK, TBX10, TBX2, TBX21, TCERG1, TCF19, TCF25, TCF4, TCF7L1, TCF7L2, TCP11, TDO2, TECPR1, TECRL, TECTB, TEKTL1, TENM2, TENM4, TERT, TESK2, TESMIN, TESPA1, TET2, TEX36, TFAP2B, TFAP2D, TFB1M, TFDP2, TFR2, TGFB2, TGFBR2, TGFBR3, THOC1, THRB, THSD4, THSD7B, TIAM1, TIAM2, TICRR, TIMM21, TIMM23, TIMP2, TIPARP, TJAP1, TJP2, TLL1, TLN2, TLR10, TM7SF2, TM9SF4, TMC2, TMCO1, TMEM131L, TMEM132B, TMEM132D, TMEM201, TMEM233, TMEM254, TMEM263, TMEM39A, TMEM79, TMOD1, TMPO, TMPRSS15, TMPRSS4, TMPRSS6, TMTC1, TMTC2, TNFRSF11A, TNFRSF11B, TNFRSF13B, TNFRSF19, TNFSF15, TNIP1, TNKS, TNNT2, TNNT3, TNPO3, TNR, TNRC6B, TOMM40, TOP3B, TOPAZ1, TOX2, TP63, TP73, TRAPPC9, TRDMT1, TRDN, TREM1, TRIM10, TRIM41, TRIM46, TRMT2A, TRPM3, TRPM8, TRPS1, TSHR, TSLIG3B, TSPAN14, TSPAN18, TSPEAR, TSPYL5, TTC3, TTC7A, TTC7B, TTLL11, TXNRD2, TYMP, TYR, UBASH3B, UBE2D2, UBE2J1, UBE2L3, UBE2Q2, UBE3C, UBE4B, UBLCP1, UBQLNL, UBR7, UBXN10, UBXN11, UBXN4, UCK2, UFSP1, UGGT2, UGT1A10, UGT3A2, UHRF1, UMOD, UMODL1, UNC5D, UQCC1, URI1, UROC1, USF3, USH2A, USP3, USP40, USP43, USP8, UTRN, UTS2B, VANGL1, VARS2, VASH2, VAV1, VAX2, VDR, VEZT, VLDLR, VMP1, VOPP1, VPS37A, VRK3, VSTM2A, VWA7, VWF, WAPL, WASL, WDFY3, WDFY4, WDR12, WDR33, WDR37, WDR82, WIPF1, WIPF2, WIPF3, WNK2, WNT16, WNT3A, WNT4, WRN, WWC1, WWOX, XIRP2, XKR9, XPO7, XRN1, XYLT1, YBX3, YES1, YJEFN3, YRDC, ZBP1, ZBTB11, ZBTB20, ZBTB38, ZBTB46, ZC3H3, ZC3H7A, ZC3HAV1, ZDHHC19, ZDHHC2, ZDHHC6, ZFHX3, ZFP90, ZFP91, ZFYVE28, ZGPAT, ZHX2, ZMAT4, ZMIZ1, ZMYND11, ZNF112, ZNF207, ZNF229, ZNF282, ZNF311, ZNF318, ZNF366, ZNF385B, ZNF395, ZNF396, ZNF407, ZNF415, ZNF423, ZNF516, ZNF521, ZNF555, ZNF607, ZNF608, ZNF638, ZNF667, ZNF697, ZNF704, ZNF81, ZNF827, ZNF831, ZNF844, ZRANB3, ZSCAN26, ZSWIM3

Column: srep32404-s2.csv--gene_2
Caption: Supplementary Information
Genes (1958): AADAC, ABCA1, ABCA12, ABCA13, ABCA4, ABCB5, ABCC1, ABCC5, ABCC6, ABCC9, ABCF1, ABCG2, ABHD16A, ABI3BP, ABLIM3, ABO, ABRAXAS2, ABTB2, ACAD11, ACBD6, ACKR1, ACOT9, ACOXL, ACSF3, ACSM1, ACSS1, ACTN4, ADA2, ADAD1, ADAM10, ADAM12, ADAM22, ADAM23, ADAM28, ADAM32, ADAMTS16, ADAMTS18, ADAMTS5, ADAMTS6, ADAMTS9, ADAMTSL1, ADAMTSL3, ADCY10, ADCY3, ADCY8, ADCY9, ADD2, ADGRD1, ADGRF5, ADGRG6, ADGRL2, ADGRL3, ADPRS, ADRA1A, ADRA1D, AFAP1, AFF1, AFF3, AFG2B, AGBL1, AGBL3, AGBL4, AGPAT1, AGTR1, AGTR2, AHRR, AIFM2, AIG1, AKAP1, AKAP12, AKAP9, AKNA, AKR1C3, ALCAM, ALDH18A1, ALDH1A2, ALDH1L1, ALDH9A1, ALG14, ALG6, ALMS1, ALOX15, ALPK1, ALPL, ALX4, AMPH, ANGPT1, ANK1, ANK2, ANK3, ANKLE1, ANKRD11, ANKRD17, ANKRD26, ANKRD44, ANKRD6, ANKS1B, ANO2, ANO3, ANO4, ANPEP, ANXA4, ANXA5, ANXA9, AOX1, AP1G1, AP1S3, APBB1IP, APCDD1, APOBEC3H, APOBEC4, APOC1, APOM, APTX, ARB2A, ARC, ARG1, ARHGAP10, ARHGAP11B, ARHGAP15, ARHGAP20, ARHGAP24, ARHGAP26, ARHGAP31, ARHGEF10, ARID1B, ARID3A, ARL15, ARL8B, ARMC9, ARMH4, ARNT2, ARVCF, ASPA, ASPH, ATCAY, ATE1, ATF7, ATG5, ATL1, ATM, ATOH7, ATP10A, ATP10B, ATP13A4, ATP2B4, ATP6V0A4, ATP6V1B1, ATP6V1C2, ATP8A1, ATP8A2, ATP8B1, ATP9A, ATRNL1, ATXN2, ATXN2L, AUH, AUP1, AVEN, AVL9, BABAM1, BACE2, BACH1, BAG6, BAIAP2, BAIAP2L1, BANK1, BAZ1B, BAZ2B, BBS5, BBS9, BCAP29, BCAR1, BCAS1, BCAS3, BCHE, BCL11A, BCL11B, BCL2, BCL2L11, BCO2, BCR, BDNF, BEAN1, BEND5, BEND7, BFSP2, BID, BIN1, BIN2, BLK, BLTP1, BMAL1, BMAL2, BMPER, BMPR1A, BNC2, BORCS7, BORCS8, BPIFA1, BPIFA3, BPIFC, BRD2, BRINP2, BRINP3, BRIP1, BSN, BTBD9, BTRC, C12orf75, C14orf132, C14orf39, C17orf78, C1QTNF6, C1QTNF7, C1orf159, C1orf174, C22orf31, C2CD2, C6orf47, C6orf58, C8B, C8orf34, CA10, CAB39L, CABS1, CACNA1A, CACNA1C, CACNA1I, CACNA2D1, CACNA2D2, CACNA2D3, CACNA2D4, CACNB1, CACNB4, CACNG2, CADM3, CADPS, CADPS2, CALCA, CALCR, CALD1, CAMK2B, CAMK2D, CAMK4, CAMKK1, CAMSAP1, CANX, CAPN2, CAPN7, CAPZB, CARD9, CARMIL1, CASP8, CASP8AP2, CASQ2, CAST, CATSPER3, CATSPER4, CAV2, CBX7, CCDC102A, CCDC146, CCDC148, CCDC170, CCDC3, CCDC33, CCDC38, CCDC62, CCDC81, CCDC91, CCHCR1, CCM2, CCNY, CCR2, CCSER1, CCT2, CD160, CD163, CD247, CD2AP, CD44, CD53, CD55, CD6, CD80, CDC37, CDC42BPA, CDC42BPB, CDC42BPG, CDCA7L, CDH12, CDH13, CDH2, CDH23, CDH26, CDH4, CDH5, CDH6, CDH9, CDK10, CDK12, CDK14, CDK5RAP1, CDK5RAP2, CDK6, CDK8, CDKAL1, CDKN2A, CDKN2B, CDSN, CDYL, CEACAM20, CELA1, CELF2, CELSR1, CEMIP, CEMIP2, CENPQ, CEP112, CEP152, CEP89, CEP95, CERS6, CES1, CES5A, CFAP44, CFAP47, CFAP58, CFAP77, CFB, CFDP1, CFH, CFHR3, CFTR, CHD6, CHEK2, CHL1, CHN1, CHN2, CHRM3, CHRM5, CHRNA1, CHRNA5, CHRNG, CHST11, CHST15, CHST3, CILK1, CILP2, CISD1, CKM, CLCN6, CLDN14, CLDN2, CLEC12B, CLEC16A, CLEC4M, CLPTM1L, CLTCL1, CLU, CLYBL, CMIP, CMTM8, CNDP1, CNDP2, CNNM2, CNOT1, CNST, CNTN1, CNTN5, CNTNAP5, COG3, COG5, COL11A2, COL13A1, COL14A1, COL18A1, COL19A1, COL1A2, COL22A1, COL23A1, COL25A1, COL26A1, COL28A1, COL2A1, COL4A1, COL4A2, COL4A3, COL5A1, COL8A2, COL9A3, COLGALT1, COMMD1, CORIN, CORO7, COX7B2, CPAMD8, CPB1, CPEB4, CPLX2, CPN1, CPNE4, CPNE7, CPNE9, CPS1, CPT1A, CPVL, CRB1, CREB3L2, CREB5, CREBL2, CRHR1, CRISPLD1, CRMP1, CRP, CRX, CSF1R, CSGALNACT1, CSMD1, CSMD2, CSMD3, CSNK2A1, CSNK2A2, CSRP1, CST2, CSTA, CT83, CTDSPL, CTIF, CTNND2, CUX1, CUX2, CWH43, CXADR, CXCL12, CYB5A, CYP27C1, CYP2C8, CYP4F8, CYP7B1, CYRIB, CYTH1, DAB1, DAB2, DAP, DARS1, DBN1, DBNDD1, DCAKD, DCBLD1, DCC, DCHS1, DCHS2, DCLK1, DCLK3, DCP1B, DCST1, DCSTAMP, DCT, DCUN1D5, DDX31, DDX39B, DEF8, DENND1A, DENND1B, DENND2A, DENND4A, DEPDC5, DGKH, DGKQ, DHRS3, DHX16, DIO1, DIP2C, DKK2, DLC1, DLGAP1, DMD, DMPK, DNAAF10, DNAH11, DNAH3, DNAH8, DNAH9, DNAJC16, DNAJC24, DNAJC6, DNASE2B, DNER, DNM3, DNTTIP1, DOCK3, DOCK5, DOCK7, DOCK8, DOK6, DPEP1, DPF3, DPP10, DPP8, DPY30, DRAM1, DRD2, DRGX, DROSHA, DSCAM, DSE, DTHD1, DTNB, DTWD2, DTX4, DUS4L, DUSP14, DUSP16, DYNC1I1, DYSF, DZANK1, E2F1, EBF1, EBF3, EEPD1, EFCAB11, EFCAB14, EFCAB6, EFEMP1, EFHC2, EHMT1, EHMT2, EIF2AK1, EIF3A, EIF3F, EIF3K, EIF3L, EIF4G1, ELF1, ELL, ELMO1, ELP1, EMC8, EMILIN2, EML2, EML6, ENAH, ENPEP, EPHX1, EPO, EPSTI1, ERC2, ERCC4, ERCC5, ERGIC1, ERICH3, ERO1A, ERO1B, ESPL1, ESR1, ESRRG, ETFB, ETV6, EVA1C, EXOC1, EXOC4, EXOSC2, EXT1, EYA1, EYA4, EYS, F13A1, F2, FAM110B, FAM124B, FAM133A, FAM135B, FAM13A, FAM184B, FAM234A, FAM3C, FAM53B, FAM78B, FASTKD2, FAT3, FBLIM1, FBXL17, FBXL20, FBXL22, FBXO11, FBXO21, FBXO38, FBXO42, FBXW11, FCER1A, FDFT1, FECH, FEN1, FER, FERRY3, FGD6, FGF10, FGF13, FGF14, FGG, FGGY, FHIT, FHOD3, FKBP6, FKTN, FLACC1, FLOT1, FMN1, FMN2, FMNL2, FN1, FNBP1L, FNDC3B, FNDC8, FOS, FOXE1, FOXO3, FRA10AC1, FREM1, FREM2, FRMD3, FRMD6, FRMPD4, FRY, FSTL4, FTO, FUBP3, FUT2, FUT7, FXN, FXYD1, FXYD3, G6PD, GABBR2, GABRB1, GABRB3, GABRG3, GABRR2, GADL1, GAL, GALNT14, GALNT18, GALNT5, GALNTL5, GAS7, GATAD2A, GBE1, GCKR, GDF5, GEMIN7, GFAP, GFM1, GFOD1, GFRA1, GGT1, GIGYF1, GJB2, GLI2, GLIS2, GLIS3, GLT1D1, GLT8D2, GMDS, GNA12, GNA14, GNAI1, GNAO1, GNAS, GNG2, GNG4, GNG7, GNL3, GOLGA3, GOLGB1, GP1BA, GPA33, GPALPP1, GPC5, GPC6, GPLD1, GPM6A, GPR156, GPR158, GPR160, GPR176, GPR183, GPR19, GPR35, GPR37, GPR65, GPR88, GRAMD1B, GRB10, GRB2, GREB1, GRIA4, GRID1, GRID2, GRIK1, GRIN2A, GRIN2B, GRK4, GRK5, GRK6, GRM1, GRM4, GRM5, GRM7, GRM8, GSDMA, GSDMB, GSDME, GSG1, GSTA4, GSTM1, GTF2F1, GTF2H1, GTF2H4, GUCY1A1, GUCY1A2, HAL, HAUS1, HBA1, HBB, HBG1, HDAC4, HDAC5, HDAC9, HERC2, HFE, HHLA2, HIC2, HIF1AN, HIF3A, HIP1, HIRA, HIVEP3, HK2, HKDC1, HLA-C, HLA-DPA1, HLA-DPB1, HLA-DQA2, HLA-DRA, HLTF, HMCN1, HMCN2, HNF1A, HNF4G, HORMAD2, HPR, HPSE, HS3ST3A1, HS3ST4, HS6ST3, HSD11B1, HSD17B12, HSDL2, HSP90AA1, HSPA14, HSPA1B, HSPA1L, HSPB8, HSPE1-MOB4, HTR1E, HTR4, HTR7, HTT, HYCC1, HYKK, IBSP, ICAM1, ICAM3, IDO2, IFIT1B, IFNGR1, IFNL3, IFRD1, IFT74, IFT80, IGF2BP1, IGF2R, IGLL1, IGSF21, IKZF2, IL10, IL12B, IL12RB2, IL17F, IL17RA, IL17RC, IL17RD, IL18, IL18R1, IL1RAP, IL21R, IL23R, IL26, IL2RA, IL2RB, IL33R, IL40, IL5RA, IL6R, IL7R, ILDR1, ILF2, ILF3, ILRUN, IMPG2, INO80, INPP4B, INPP5B, INSIG2, INTS11, INTS13, IP6K3, IPCEF1, IPMK, IPO11, IPO8, IQSEC1, IRAG1, IRAG2, IRAK3, IREB2, IRF5, ISG20, ITGA3, ITGA8, ITIH1, ITIH3, ITIH5, ITPA, ITPK1, ITPKB, ITPR3, ITPRID1, ITPRID2, JAKMIP1, JAML, JARID2, JAZF1, JMJD4, JPH1, JPH3, KANK1, KANSL1L, KAT2B, KAZN, KBTBD12, KCNAB1, KCND2, KCND3, KCNG2, KCNH1, KCNH8, KCNIP4, KCNJ6, KCNK10, KCNK17, KCNK2, KCNMA1, KCNN3, KCNQ1, KCNQ5, KCNT2, KCTD16, KDM1A, KDM3A, KHDRBS2, KIAA1217, KIAA1549L, KIAA1671, KIAA1958, KIF13B, KIF16B, KIF20B, KIF26B, KIF6, KIFC3, KIRREL1, KIRREL3, KLF12, KLF5, KLHL22, KLHL32, KLHL33, KRT1, KRT33A, KSR2, KYNU, L3MBTL4, LACTB2, LAMA2, LAMA3, LAMB1, LAMC2, LAMC3, LARGE2, LARP6, LARS2, LDLRAD4, LEKR1, LEMD2, LEPROTL1, LGALS13, LGMN, LGR4, LHFPL2, LHFPL3, LHFPL5, LHFPL6, LHX6, LILRB4, LIN28A, LIN7C, LINGO2, LIPC, LLGL1, LMBRD2, LMTK1, LNX2, LOXHD1, LOXL1, LPAR1, LPIN2, LPP, LPXN, LRIG1, LRP1B, LRP2, LRP4, LRP5, LRRC2, LRRC31, LRRC34, LRRC4C, LRRC7, LRRIQ4, LRRK2, LSM11, LSM4, LSP1, LTA, LTA4H, LTBP1, LTBP2, LTC4S, LUC7L, LUZP1, LXN, LY6D, LY6G6F, LY6K, LYN, LZTR1, LZTS2, MACF1, MAD1L1, MAGI1, MAGI3, MAGOH, MAK, MAML1, MAML2, MAMLD1, MAN2B2, MAOA, MAP2K5, MAP3K8, MAP4K4, MAPK10, MAPK4, MAPKAP1, MAPT, MARK3, MARK4, MATN2, MBTPS2, MC1R, MCAT, MCC, MCCC2, MCF2L, MCHR2, MCPH1, MCTP1, MCTP2, MDGA2, ME2, MEAF6, MECOM, MED24, MED27, MEF2C, MEF2D, MEGF9, MEOX2, METTL24, MEX3C, MFHAS1, MGAT5, MGAT5B, MGST2, MIA2, MICAL2, MICAL3, MICB, MIIP, MINDY4, MIS18BP1, MITF, MKKS, MKX, MLLT3, MLX, MMP17, MMP20, MMP26, MMS22L, MN1, MNAT1, MOB3B, MOB4, MORC1, MPP4, MPP7, MPRIP, MRAS, MRPL37, MRPL4, MRPL43, MSH2, MSH3, MSH5, MSRA, MSRB3, MTAP, MTCL1, MTDH, MTG1, MTHFD2L, MTHFS, MTMR3, MTURN, MTUS1, MTX1, MUC21, MUC22, MUSK, MVB12A, MVB12B, MVK, MX2, MXI1, MXRA7, MYB, MYEF2, MYH14, MYH6, MYH7B, MYH9, MYL2, MYLK, MYNN, MYO15A, MYO16, MYO19, MYO1D, MYO5B, MYOF, MYOM2, MYPN, MYRIP, MYT1, NAA25, NAA60, NACA2, NACC2, NAP1L4, NAT8, NAV2, NAV3, NBEA, NCAM1, NCAM2, NCAPH2, NCK2, NCR3, NDC80, NDFIP1, NDP, NDST1, NDST4, NDUFB6, NDUFB9, NEDD4, NEDD4L, NEDD9, NELFE, NELL1, NELL2, NETO1, NF1, NFIC, NFKB1, NFKBIL1, NFRKB, NIBAN1, NID1, NKAIN2, NKAIN3, NKX2-3, NKX2-6, NLGN4X, NLRC5, NLRP11, NLRP13, NMNAT2, NOD2, NOL4, NOS1, NOX4, NPAS2, NPLOC4, NPRL3, NPSR1, NR5A2, NRG1, NRG3, NRIP1, NRP1, NRXN2, NRXN3, NSF, NSRP1, NTM, NTMT1, NTN1, NTNG1, NTNG2, NTRK2, NTRK3, NUDCD1, NUDT17, NUGGC, NUP205, NUP35, NUP58, NUP62, NWD2, NXPE1, NXPE4, NXPH1, NXPH2, OAS3, OLA1, OLFM3, ONECUT3, OPRM1, OPTN, OR10J1, OR12D3, OR2L13, OR51B2, OR51B5, OR51B6, OR51E2, OR51F1, OR51I1, OR52I2, OR8A1, OR9Q1, OSBP2, OSBPL1A, OSBPL5, OSBPL8, OSGIN1, OSMR, OSTM1, OTOG, OTOGL, OTUD3, P2RX7, P2RY2, P3H2, PAAF1, PACRG, PAG1, PALD1, PALM2AKAP2, PANK1, PAPSS1, PARD3, PARD3B, PARK7, PARP1, PARVA, PATJ, PAX5, PAX8, PAX9, PBX1, PBX2, PCCA, PCDH11X, PCDH9, PCIF1, PCM1, PCMTD1, PCNP, PCSK2, PCSK5, PCSK6, PDE1C, PDE3A, PDE4A, PDE4B, PDE4D, PDE6C, PDE7A, PDE7B, PDE8A, PDGFD, PDGFRL, PDILT, PDSS1, PDXDC1, PDZRN3, PDZRN4, PEBP4, PEPD, PEX14, PEX5L, PGBD1, PGLYRP3, PGR, PHACTR1, PHACTR3, PHF2, PHF20, PHRF1, PIAS2, PIEZO2, PIGN, PIK3CB, PIP5K1B, PITPNC1, PIWIL4, PKD2, PKD2L1, PKHD1, PKIA, PKNOX2, PLA2G3, PLA2G4A, PLA2G4C, PLB1, PLCB1, PLCE1, PLCG2, PLCL1, PLCXD3, PLD5, PLEKHA6, PLEKHD1, PLEKHG1, PLEKHM1, PLEKHM3, PLK3, PLOD1, PLPP3, PLPPR1, PLS1, PLS3, PLXDC2, PLXNA2, PLXNA4, PMEPA1, PML, PNKD, PNO1, PNPLA5, PNPLA6, POC1B, PODN, POLQ, POLR1D, POLR1H, POLR3C, POPDC1, POU2F3, POU5F1, PPA2, PPAN, PPARD, PPARGC1A, PPFIBP1, PPHLN1, PPIL2, PPM1H, PPP1R12B, PPP2R1B, PPP2R2B, PPP6R3, PPT1, PRAMEF12, PRDM10, PRDM11, PRDM15, PREX1, PRICKLE2, PRIM2, PRKAA1, PRKAG2, PRKAR2B, PRKCA, PRKCE, PRKCH, PRKCQ, PRKG1, PRL, PRMT1, PRMT8, PROM1, PRPF18, PRR16, PRR5, PRR5L, PRRC2A, PRUNE1, PSCA, PSMA4, PSMB4, PSMD3, PSORS1C2, PTBP3, PTCH2, PTCHD1, PTGER3, PTGES, PTGFR, PTGIR, PTGS2, PTK7, PTPDC1, PTPN11, PTPN14, PTPN2, PTPN21, PTPN9, PTPRD, PTPRJ, PTPRM, PTPRN2, PTPRR, PTPRS, PTPRT, PUM1, PUS10, PVALEF, PXDNL, PXMP4, PYGL, PYROXD2, QSER1, QTGAL, R3HDM1, RAB10, RAB14, RAB20, RAB3GAP1, RAB40C, RAB4B, RAB5A, RABGAP1L, RAD1, RAD21, RAD51B, RALY, RAMP1, RANBP1, RANBP17, RAP1GAP2, RARB, RASGRF1, RASGRP3, RASL10B, RASSF5, RAVER1, RBFOX1, RBFOX2, RBL2, RBM26, RBP1, RCAN2, RCL1, RCVRN, RDH5, RECQL, RELA, RELN, REPS2, RERE, RERG, RFC2, RFTN1, RFX2, RFX3, RGS5, RGS6, RHD, RIIAD1, RIMBP2, RIMS1, RIN3, RING1, RIPK4, RIT1, RMDN2, RNF115, RNF144B, RNF150, RNF152, RNF181, RNF182, RNF212, RNF220, RNGTT, RNLS, ROBO1, ROBO2, ROPN1, ROR1, ROR2, RORA, RORB, RORC, RPA3, RPE65, RPRD2, RPS11, RPS6KA2, RPS6KA5, RPTOR, RRM1, RSBN1, RSPH1, RSPH4A, RSPO2, RSRP1, RSU1, RTF2, RTP3, RUBCN, RUNDC3B, RUNX1, RUNX1T1, RUNX2, RWDD1, RXFP2, RXRB, RYR3, S1PR2, SAMD4A, SAMD9L, SAR1A, SARNP, SASH1, SATB1, SATB2, SAXO1, SBF1, SBF2, SCAI, SCAND3, SCAPER, SCD5, SCFD2, SCG3, SCHIP1, SCML4, SCN1A, SCN2B, SCN3A, SCN7A, SCN8A, SCNN1B, SCTR, SCUBE1, SDK1, SDK2, SDR9C7, SEC16B, SEC23A, SEL1L3, SELENOW, SEMA3C, SEMA3E, SEMA5A, SEMA6B, SERPINA1, SERPINB5, SERPINE3, SETBP1, SF3B1, SFMBT1, SFSWAP, SFTA2, SGCD, SGCG, SGCZ, SGIP1, SGK1, SGSH, SGSM1, SH3RF1, SH3TC1, SHANK2, SHKBP1, SHQ1, SHROOM3, SIM1, SIRT4, SKAP1, SKIC2, SKIL, SLC10A7, SLC12A8, SLC12A9, SLC13A3, SLC14A1, SLC14A2, SLC15A1, SLC15A4, SLC17A3, SLC17A5, SLC17A8, SLC19A3, SLC1A2, SLC22A1, SLC22A12, SLC22A2, SLC22A3, SLC24A2, SLC24A3, SLC24A5, SLC25A37, SLC25A43, SLC26A3, SLC26A5, SLC26A9, SLC29A3, SLC2A11, SLC2A13, SLC2A9, SLC30A6, SLC30A8, SLC34A1, SLC35F1, SLC35F3, SLC35F4, SLC36A4, SLC38A7, SLC39A1, SLC39A11, SLC45A2, SLC47A1, SLC4A4, SLC5A11, SLC5A12, SLC67A1, SLC6A13, SLC6A17, SLC6A20, SLC7A8, SLC8A1, SLC8A3, SLC9A1, SLC9A4, SLC9A8, SLC9A9, SLCO1B1, SLF2, SLIT2, SLIT3, SLX4, SMAD3, SMAD7, SMAP2, SMARCA2, SMG6, SMOC1, SMTN, SMURF2, SMYD2, SNAP47, SNCA, SND1, SNRNP48, SNRPC, SNRPD3, SNTB1, SNTG1, SNX13, SNX24, SNX29, SOAT1, SOD2, SORBS2, SORCS1, SORCS2, SORL1, SOX17, SOX5, SOX6, SPAG16, SPAST, SPATA31E1, SPATA33, SPATA6L, SPATS2L, SPHKAP, SPINK8, SPOCK3, SPRED3, SPSB1, SPSB4, SPTA1, SPTBN1, SPTBN4, SPTBN5, SRBD1, SRCIN1, SRD5A2, SRFBP1, SRGAP1, SRP72, SRPK1, SRRM4, ST18, ST6GALNAC3, ST8SIA6, STAMBPL1, STARD13, STARD3NL, STAT3, STAT5B, STIM1, STK10, STK11, STK24, STK3, STK31, STK32C, STK36, STK38L, STK4, STK40, STMN2, STON2, STOX1, STXBP5, STXBP6, SUGCT, SULF2, SULT1B1, SULT2B1, SUMF2, SURF4, SUSD4, SUV39H2, SV2C, SVEP1, SVIL, SYCE3, SYK, SYNDIG1, SYNE1, SYNJ2BP, SYNPO, SYT1, SYT14, SYT17, SYT9, TAB2, TACC1, TACC2, TACC3, TAF15, TAF3, TAF5L, TAFA2, TAP2, TBC1D21, TBC1D22A, TBC1D2B, TBC1D31, TBC1D9, TBCA, TBCEL, TBCK, TBX10, TBX2, TCERG1, TCF19, TCF25, TCF4, TCF7L1, TCF7L2, TCP11, TDO2, TECPR1, TECRL, TECTB, TEKTL1, TENM2, TENM4, TERT, TESK2, TESMIN, TESPA1, TET2, TEX12, TEX36, TFAP2B, TFAP2D, TFB1M, TFDP2, TFF1, TFR2, TFRC, TGFB2, THADA, THBD, THPO, THRB, THSD7A, THSD7B, TIAM1, TIAM2, TIMM21, TIMP2, TIMP3, TIPARP, TIRAP, TJAP1, TJP2, TLL1, TLR1, TLR10, TM7SF2, TM7SF3, TM9SF4, TMC1, TMC2, TMCO1, TMEM108, TMEM131L, TMEM132C, TMEM132D, TMEM183A, TMEM213, TMEM233, TMEM263, TMEM79, TMOD1, TMPO, TMPRSS15, TMPRSS4, TMPRSS6, TNFRSF11A, TNFRSF11B, TNFRSF13B, TNFRSF19, TNFSF11, TNIK, TNIP1, TNKS, TNNT2, TNNT3, TNPO3, TNR, TNRC6B, TNXB, TOGARAM1, TOMM40, TOP3B, TOPAZ1, TOX2, TPM4, TRAM2, TRAPPC3, TRAPPC9, TRDMT1, TRDN, TREM1, TRIM10, TRIM31, TRIM41, TRIM46, TRMT2A, TRPM3, TRPS1, TRRAP, TSHR, TSPAN11, TSPAN14, TSPAN15, TSPAN18, TSPEAR, TSPYL5, TTC3, TTC7A, TTC7B, TTLL11, TTLL6, TYK2, TYMP, TYRO3, UBA6, UBASH3B, UBE2D2, UBE2J1, UBE2L3, UBE2Q2, UBE2V1, UBLCP1, UBQLNL, UBR7, UBXN10, UCK2, UFSP1, UGGT2, UGT1A10, UGT3A2, UHRF1, ULK4, UMODL1, UNC13C, UNC5C, UNC5D, UPB1, UQCC1, UQCC2, UROC1, USH2A, USP14, USP3, USP40, USP43, USP8, UST, VANGL1, VARS2, VASH2, VAV1, VAV2, VAX2, VDR, VEZT, VIT, VLDLR, VOPP1, VPS13B, VPS37A, VRK3, VSIG2, VSTM2A, VTI1A, VWA8, VWF, WASL, WDFY3, WDFY4, WDPCP, WDR12, WDR25, WDR33, WDR37, WDR82, WHR1, WHRN, WIPF1, WIPF2, WIPF3, WNK2, WNT16, WNT3, WNT3A, WNT4, WRN, WSCD2, WWC1, WWOX, XIRP2, XKR6, XKR9, XPO7, XRN1, XYLT1, YDJC, YEATS2, YES1, ZBP1, ZBTB11, ZBTB20, ZBTB38, ZBTB46, ZBTB7C, ZC3H3, ZC3HAV1, ZDHHC19, ZFAT, ZFHX3, ZFP90, ZFP91, ZGPAT, ZHX2, ZKSCAN3, ZMAT4, ZMIZ1, ZMYND11, ZNF112, ZNF207, ZNF229, ZNF276, ZNF282, ZNF311, ZNF318, ZNF366, ZNF385B, ZNF395, ZNF396, ZNF415, ZNF423, ZNF468, ZNF516, ZNF521, ZNF555, ZNF608, ZNF638, ZNF652, ZNF667, ZNF71, ZNF732, ZNF789, ZNF81, ZNF827, ZNF831, ZNF844, ZRANB3, ZSCAN12, ZSCAN31, ZSWIM3
